Source: Rummagene, which extracts columns of genes from supplementary tables. Genes are given as human symbols even where the study used another organism, and not in the table's order.

Genes (13): ATP5MF DNAJC6 FBXL18 FKBPL KLF9 PTGES RARRES1 RIC8A SLC25A51 SLC9A5 TMEM117 TRIM27 ZNF541
Column: media-6.csv--Unnamed_353

Genes (12): CYB5R5 DMRTC2 DRC9 EI24 LRRFIP1 MRPL33 RARRES2 RFX1 SEMA6D SLC10A1 TADA2A TRIM14
Column: media-6.csv--Unnamed_354

Genes (12): BCL2L2 CLSPN CSRNP3 ENTPD2 INTS4 MACROH2A1 MELK MIIP RASA1 SLC12A2 TAF2 ZMYND15
Column: media-6.csv--Unnamed_355

Genes (12): AURKB CELF6 DCAF17 DRC7 H6PD RASGRF1 RFX2 SEC14L1 SLC12A3 TAF4 TP53I3 ZEB2
Column: media-6.csv--Unnamed_356

Genes (12): ATP5MF BCAR1 CCDC15 EEFSEC LRRC8C RASGRF2 RFX3 SLC12A4 TAF4B TESPA1 TP53AIP1 XPR1
Column: media-6.csv--Unnamed_357

Genes (12): CEP41 FKBP10 HIVEP3 KIF13A LARGE1 MRPL33 RFX4 SLC15A1 TAF6 TRAF7 TUBA4B ZBTB24
Column: media-6.csv--Unnamed_358

Genes (12): CALM1 GTF2IRD1 H6PD KDM5A KLF5 MAF1 PLEKHM1 PRDM16 RGS3 SLC15A2 SMAP1 VAPB
Column: media-6.csv--Unnamed_359

Genes (12): BAIAP2L2 BCAR1 ELMO1 ENTPD5 EVA1C PRDM15 RGS7 RHBDD1 SLC16A1 TAL1 TRAPPC11 VAPA
Column: media-6.csv--Unnamed_360

Genes (12): ANO3 BBOX1 GAB2 GTPBP1 MYO18A NR1D1 NTN4 RGS10 SLC17A1 TALDO1 VCPIP1 ZFAND3
Column: media-6.csv--Unnamed_361

Genes (13): C14orf93 C2CD5 CACNG8 CCDC33 CEP41 MAGI1 MRI1 RGS12 SLC34A1 SPAG6 TAP2 TRAPPC2 ZCCHC9
Column: media-6.csv--Unnamed_362

Genes (13): BABAM2 BBOF1 BCKDHA BCL9 BLK BMPR1A FARP2 GLYATL1 GTF2IRD1 LTBP4 RHEB TAPBP ZDHHC18
Column: media-6.csv--Unnamed_363

Genes (13): CDC42BPB ENTPD5 GRK1 KIAA0319 MRI1 MYO1G RAB11B ROBO1 SIGIRR SLC18A1 SLF1 TARBP1 TRIM46
Column: media-6.csv--Unnamed_364

Genes (13): LRRC8E NR1D1 PPP1R26 RBL1 RING1 ROBO2 SELL SGIP1 SLC18A2 SLF1 SOX13 TARS1 TMEM129
Column: media-6.csv--Unnamed_365

Genes (13): BCL3 CAMKK1 CNTN2 LRIG2 MEX3A PERP PLEKHA2 PREPL ROM1 SGIP1 SLC19A1 SPAG6 THOC7
Column: media-6.csv--Unnamed_366

Genes (13): AFAP1 BABAM2 CAMKK1 CREB5 FLYWCH1 MED24 NPAS3 RBL2 RORA SLC20A1 STRADA TBCC UXS1
Column: media-6.csv--Unnamed_367

Genes (13): CDC42BPB CDH23 CRB3 GPBP1L1 HRH4 MAD2L1BP MAGI2 RORB SLC20A2 SLC37A3 SLC66A2 TBCD TCHP
Column: media-6.csv--Unnamed_368

Genes (13): ASRGL1 FLYWCH1 LHPP MYG1 PRDX6 PSMG3 PXYLP1 RORC SCPEP1 SLCO2A1 SOX13 TBCE TRIL
Column: media-6.csv--Unnamed_369

Genes (13): EDC3 FAM3A HAGHL MRRF PREPL RBKS RBM4 ROS1 SLCO1A2 TBL1X TCHP TOMM70 WTAP
Column: media-6.csv--Unnamed_370

Genes (13): AKAP12 BMPR1B CHMP4C HSDL2 MAD2L1BP NAA15 PBLD QNG1 RBMS1 RNASE1 RP9 SETDB1 TBXA2R
Column: media-6.csv--Unnamed_371

Genes (12): AREL1 CD44 CHCHD5 DBF4B DHRS3 GOLPH3 PRDX6 RBMS2 RNASE4 RPA3 SLC22A1 TBXAS1
Column: media-6.csv--Unnamed_372

Genes (13): BCKDHB BCR CARD19 FCHSD2 GAL3ST2 RAB36 SLC22A3 SLC25A19 SPECC1 SPSB1 TCEA1 WTAP ZNF282
Column: media-6.csv--Unnamed_373

Genes (13): AIMP1 AKAP12 BCL6 CARD19 NCOR1 POLDIP3 POPDC2 RBP2 RPL8 SLC22A4 TCEA2 TEDC2 TLK1
Column: media-6.csv--Unnamed_374

Genes (13): CD44 CPLX3 DNAJC30 MSMP MYO19 NCOR2 POLDIP3 RNASEL RPL22 SAMSN1 SLC22A5 TOX4 TSPOAP1
Column: media-6.csv--Unnamed_375

Genes (13): CCND1 CDC5L ELOC EXOC4 FANK1 MTRF1 RAB36 RPL23A SLC25A33 SLIT1 SMOC2 STK24 TTI2
Column: media-6.csv--Unnamed_376

Genes (13): BRD3 BTBD10 CD47 DNAJC30 EPB41L4A G6PC3 MRPL23 RCN1 SLIT3 TCF4 TGIF2 TRAF4 ZBTB39
Column: media-6.csv--Unnamed_377

Genes (13): ABCG1 AKAP19 CDH26 HNF1A MOB1B NCOR1 PARVG RDH5 RPL24 SMARCA2 STK24 TBC1D4 TMEM134
Column: media-6.csv--Unnamed_378

Genes (13): BACH2 BCL2 BLM BTBD10 CELSR1 HNF1B MTRF1 MUS81 PDLIM7 RHOBTB1 RNF135 RPL35A SMARCA4
Column: media-6.csv--Unnamed_379

Genes (13): ELOVL5 HKDC1 LRRC4 PRPH2 RGS6 RNF135 RPLP2 STK33 TCF3 TIMM50 TMEM79 TRAF4 ZBED4
Column: media-6.csv--Unnamed_380

Genes (12): ABCG1 EIF1AD FBXO11 MAPKAPK2 NUP155 PLEKHA3 RDX RPS3 TELO2 TMEM79 TRMT11 VSIR
Column: media-6.csv--Unnamed_381

Genes (13): CDC6 CHD9 CYTH3 EIF1AD LMTK1 PHACTR4 PPCDC RELA SLC39A8 TCF7L2 TESMIN ZDHHC16 ZNF704
Column: media-6.csv--Unnamed_382

Genes (13): FEZ1 FHOD3 FN3K HPSE2 ING5 MGME1 RELB RGS6 RPS6KA1 SMARCB1 SV2A TMEM175 ZEB1
Column: media-6.csv--Unnamed_383

Genes (13): AASDHPPT ARHGEF10 CAPRIN2 CD53 CYTH1 GCFC2 NOD2 OPA3 REN RPS6KA2 SRGAP3 WDR83 ZDHHC16
Column: media-6.csv--Unnamed_384

Genes (13): DRC8 DTD1 NYX RBM19 RENBP RPS6KA3 SPG11 TCF12 TESMIN TINAGL1 UTP23 ZNF592 ZSCAN18
Column: media-6.csv--Unnamed_385

Genes (13): AACS BDH1 FEZ2 GINS4 IKBKE ING5 ITGB1BP1 NUP214 RNPEP SGSM2 TCF20 UPF1 XYLT1
Column: media-6.csv--Unnamed_386

Genes (13): ARMC9 ARRDC1 ELAC2 FEZ1 IFIH1 LLPH MLX RABGAP1L RET RRAD SH3PXD2A WDR83 ZBTB10
Column: media-6.csv--Unnamed_387

Genes (13): ALX4 ARHGAP44 ARHGEF10 BCL2L1 CASP10 CCDC92 DNER KCTD14 MICAL2 RRBP1 SELENOP TCOF1 UTP23
Column: media-6.csv--Unnamed_388

Genes (13): ALPK1 ARNT2 BPIFB1 FNIP1 GINS4 IKBKE NAA35 RBSN REV3L RREB1 SMARCC1 TCP1 UQCC2
Column: media-6.csv--Unnamed_389

Genes (13): CHCHD6 COPB2 DYNLT2 LLPH NAA50 PDF PPM1F RASL11B RFC1 RNF10 RRM2 SCOC SH3PXD2A
Column: media-6.csv--Unnamed_390

Genes (13): ACSF2 DHX35 FNIP1 IQSEC1 KIF9 NUDT22 RFC2 RTKN SKIC3 TDG UQCC2 WDR46 ZFTA
Column: media-6.csv--Unnamed_391

Genes (13): CHCHD6 CLIP1 HS2ST1 PPM1F PYM1 RFC3 RIC8A TARS2 TEAD1 TMEM108 TMEM91 ZBTB22 ZBTB40
Column: media-6.csv--Unnamed_392

Genes (13): CD9 CYB5R5 ERAP2 LYNX1 NUBPL NUDT16L1 NUDT22 RALGPS1 RFNG RTN1 TEAD3 TTLL4 ZBTB5
Column: media-6.csv--Unnamed_393

Genes (13): CD58 CELF6 CHID1 LPGAT1 MDC1 NECAB1 NR0B2 PYM1 RUFY1 RXRA TEC TRIM27 ZNF276
Column: media-6.csv--Unnamed_394

Genes (13): CARD9 CHLSN EEFSEC ELL3 GPR37L1 IQCB1 MFN2 NUDT16L1 PLCH2 RFX1 RXRB TEF TRAK2
Column: media-6.csv--Unnamed_395

Genes (13): BCL2L2 CDC25A CEP63 ECSCR FKBP10 NR0B2 REEP6 RYK SKIC3 SMARCD1 TEK VPS25 ZNF516
Column: media-6.csv--Unnamed_396

Genes (13): ADGRG1 CD59 HELZ HS2ST1 P3H1 PHAF1 RFX2 RYR1 SMAP1 SMARCD2 TERF2 TMEM107 VPS25
Column: media-6.csv--Unnamed_397

Genes (13): LPIN2 MON1A PUM3 RFX3 RYR2 SETMAR SMO STAM TERT TMEM107 TRAPPC11 TTLL4 UBE2Q2
Column: media-6.csv--Unnamed_398

Genes (13): ADAMTSL1 BLMH C14orf93 CMSS1 ITPKC MARF1 MON1A P2RY14 RFX4 RYR3 SMPD1 SOCS5 TESK1
Column: media-6.csv--Unnamed_399

Genes (13): ACBD6 BCL9 BDNF DCLRE1A IPO13 IQCB1 IRF2BPL MLLT10 RGS3 SARNP SMPD2 SRSF11 TFCP2
Column: media-6.csv--Unnamed_400

Genes (12): CD59 CDC25B CUBN MMS19 NR2F2 PEX11G RGS7 SARNP SDC3 SMS SORT1 ZBED3
Column: media-6.csv--Unnamed_401

Genes (12): B3GNT7 DLEC1 DNAJC1 LPIN2 MTERF2 RGS10 ROBO1 S100A3 SIGLEC1 SLC25A44 TFDP1 ZNF414
Column: media-6.csv--Unnamed_402

Genes (12): CCDC6 COQ10A MARF1 MCRIP2 OXSR1 RGS12 ROBO2 S100A9 SEMA4A SNAP25 TFDP2 TTI1
Column: media-6.csv--Unnamed_403

Genes (12): EIF5B FAM53B FLAD1 OLFM2 PCGF5 RHEB ROM1 S100B SFRP1 SNAPC1 TFE3 WDR1
Column: media-6.csv--Unnamed_404

Genes (13): AKT1S1 COA8 DEPDC5 GRK1 IPO13 MLST8 MVP NCOA4 NREP RORA S100P SNRPA TFF1
Column: media-6.csv--Unnamed_405

Genes (13): AKT1S1 CFB HERPUD2 KDM4A PDGFD PTER RING1 RORB SDC3 SLC23A2 SNRPD3 TFF2 TMEM101
Column: media-6.csv--Unnamed_406

Genes (13): ATL2 BCL3 COG8 N4BP1 RECK RORC SAFB SLC25A44 SNRPE TET1 TFF3 TNFSF15 TRIP12
Column: media-6.csv--Unnamed_407

Genes (13): AFAP1 BNIP3 CLINT1 COG8 CPEB4 PDLIM2 ROS1 SAG SOAT2 TFR2 THRAP3 TRIP11 TTI1
Column: media-6.csv--Unnamed_408

Genes (13): ABCG5 CAVIN2 DEPDC5 GPBP1L1 MAPK12 MED12 PGAP3 RP9 SNTA1 SOAT2 TFRC VGLL4 ZKSCAN3
Column: media-6.csv--Unnamed_409

Genes (13): ABCG8 CAVIN2 GREB1 HOOK3 KDM4A MYG1 NR1I3 RPA3 SLC22A23 SOAT1 SP6 TG TRIP10
Column: media-6.csv--Unnamed_410

Genes (13): BCR CASQ1 CCDC68 CLINT1 FAM3A HOOK3 NR1H4 NUP93 SATB1 SFRP5 SOD3 TGFA TRIP4
Column: media-6.csv--Unnamed_411

Genes (13): BNIP3L BZW1 GTF3C4 IQANK1 NCK2 NSMAF NUP153 PUS1 RNASE1 RPL8 SBF1 TGFB1 UBE3C
Column: media-6.csv--Unnamed_412

Genes (12): ABTB1 B4GALT6 BFSP1 CASQ1 CYSTM1 NR1D2 PRORP RNASE4 RPL22 SORL1 TENT4B TGFB1I1
Column: media-6.csv--Unnamed_413

Genes (12): ARHGEF28 ATXN1 CD163 DNAJC5 EDEM1 GNPAT NCK2 RBX1 RPL23A SLC25A19 SOS1 TGFB2
Column: media-6.csv--Unnamed_414

Genes (12): ATXN2 BCL6 CARD11 CDC42 CYSTM1 HAUS8 KCNIP4 MRPL23 RAB17 SOX5 TGFB3 TRAM2
Column: media-6.csv--Unnamed_415

Genes (12): ATXN7 B4GALT5 CPSF4L DYRK3 FGFBP1 PNPLA3 PROK1 PUM1 RNASEL RPL24 SOX12 TGFBI
Column: media-6.csv--Unnamed_416

Genes (12): BPIFB2 CARD11 CNOT8 DMTF1 EXOC4 PPP6R2 RAB11FIP4 RHBDF1 RPL35A SCD SP2 TGFBR1
Column: media-6.csv--Unnamed_417

Genes (13): CLEC11A DST MAML2 PPP4R1 RAB11FIP4 RPLP2 SEL1L2 ST18 TAOK2 TGIF2 TGM4 ULK2 ZSCAN31
Column: media-6.csv--Unnamed_418

Genes (12): CDH1 CDH26 DCAF11 DOT1L FRMPD3 HERPUD1 NDST3 RPS3 SCN4B SPAG1 SRSF4 TGFBR2
Column: media-6.csv--Unnamed_419

Genes (11): BACH2 CXCR5 DOT1L GARRE1 LZTS2 NHERF2 SCN8A SKIC8 TGFBR3 UAP1 ZNF704
Column: media-6.csv--Unnamed_420

Genes (11): ABLIM2 ELOVL5 LZTS2 NOC3L RPS6KA1 SCN9A SHOC2 SPARC TGIF1 TXNL1 USP6NL
Column: media-6.csv--Unnamed_421

Genes (11): ABLIM2 ADAM12 FAM131B L3MBTL3 RNF25 RPS6KA2 SCN10A SLIT2 SPAST TGM1 TRMT11
Column: media-6.csv--Unnamed_422

Genes (12): AQR COP1 CPNE6 L3MBTL3 NEURL4 NOS1AP PPCDC RASSF7 RPS6KA3 SCNN1A SPG7 TGM2
Column: media-6.csv--Unnamed_423

Genes (12): BDH1 HPSE2 LMBR1 NEURL4 NOS1AP PDHX SCNN1B SLX4 SPI1 TADA2B THBS3 TMEM63A
Column: media-6.csv--Unnamed_424

Genes (12): AASDHPPT BPGM CUL5 MEGF11 RAB11FIP3 RRAD SCNN1D SLX4 TJAP1 TMEM63A TSPO XPO4
Column: media-6.csv--Unnamed_425

Genes (12): BCL7A CEP104 DOC2A KL MEGF10 RRBP1 SCP2 SFSWAP SPINT1 THRA UBXN6 ZNF646
Column: media-6.csv--Unnamed_426

Genes (12): ARHGAP18 DOC2A DOCK4 FAM120B NFKBIZ NYX RAB11FIP3 RREB1 SCTR SPP1 THRB TSGA10
Column: media-6.csv--Unnamed_427

Genes (12): AKNA ARHGAP9 BPHL CADPS2 CEP104 FAM120B HDAC9 RNPEP RRM2 SPIRE2 SRL TIA1
Column: media-6.csv--Unnamed_428

Genes (12): BICD1 DOCK4 ELAC2 HS1BP3 JPH4 PBX4 RAB9A RTKN SPIRE2 SPTAN1 TIAM1 USP34
Column: media-6.csv--Unnamed_429

Genes (12): ALX4 CCL16 CCP110 CLIP1 CUL4A HDAC9 HIF3A JPH4 NHERF1 SLC35G2 SPTB TIE1
Column: media-6.csv--Unnamed_430

Genes (12): ACAD10 CCL17 CUL4A GHDC KIF3B LAPTM4A NAA35 NXN RTN1 SPTBN1 TIMP2 USP34
Column: media-6.csv--Unnamed_431

Genes (12): BID CCP110 IFT140 MCM8 PLPP5 RXRA SCOC SIL1 SRC SRCIN1 TIMP3 ZFYVE9
Column: media-6.csv--Unnamed_432

Genes (12): AKR1D1 B9D2 CLSTN3 CUL3 CX3CL1 DHX35 IKZF4 MCM8 PPT2 RXRB SETD1A TIMP4
Column: media-6.csv--Unnamed_433

Genes (12): BRCA1 CHST8 CUL3 CYB5B LAPTM4A RIC8A RYK SDC1 SLK TJP1 TM9SF2 ZC3H8
Column: media-6.csv--Unnamed_434

Genes (12): COX5A CYB5R5 HOPX IFT140 MMP25 PHACTR2 RYR1 SDC2 SREBF1 TK1 USP5 ZC3H8
Column: media-6.csv--Unnamed_435

Genes (12): CDIN1 CELF6 COL18A1 HOPX NRXN1 RIPOR2 RYR2 SDC4 SFTPB SREBF2 TK2 ZNF536
Column: media-6.csv--Unnamed_436

Genes (12): CDIN1 CLSTN3 CUL2 EEFSEC GRHPR MLF2 RYR3 SDCBP SRP54 STARD8 TKT ZMAT3
Column: media-6.csv--Unnamed_437

Genes (12): ACSS1 BDNF BRAF CMIP CUL2 CXCL12 FKBP10 OTOF RIPOR2 TBKBP1 TLE1 ZNF106
Column: media-6.csv--Unnamed_438

Genes (11): ABHD4 ACSS1 CALM3 COG1 CUL1 HDAC4 PALS1 SMAP1 SORT1 SRP68 TLE2
Column: media-6.csv--Unnamed_439

Genes (12): CUL1 HHIP LZTS3 MAK16 PKNOX2 S100A3 SRPK1 SSPN TGFBRAP1 TLE3 TOX TRAPPC11
Column: media-6.csv--Unnamed_440

Genes (12): ATRN BLVRA C14orf93 DUSP16 FAM204A HS6ST1 KIAA0513 LZTS3 PGBD1 S100A9 SRPK2 TLE4
Column: media-6.csv--Unnamed_441

Genes (12): APOL5 BCL9 CD151 GCNA JADE3 MAK16 MAP1LC3A RNF123 S100B SFTPC SRPRA TLL2
Column: media-6.csv--Unnamed_442

Genes (10): APOL3 CDH22 FOXN1 FOXP2 MAP1LC3A RASSF2 S100P SSR1 THADA TLN1
Column: media-6.csv--Unnamed_443

Genes (12): BCLAF1 CFB FOXN1 GALNT17 GNPTG KMT2D RAPGEF5 ROBO1 SSR2 STOML1 TLR5 UBE2O
Column: media-6.csv--Unnamed_444

Genes (12): BCLAF1 EIF4A3 NR2E1 PIEZO2 RECQL5 ROBO2 SAFB SFTPD SH3BP5L SLC12A8 SSTR3 TTF2
Column: media-6.csv--Unnamed_445

Genes (12): ATG13 EIF4A3 GNPTG KDM7A KLHL25 PIGS ROM1 SAG SH2D4A SSTR5 TPST2 TSPAN8
Column: media-6.csv--Unnamed_446

Genes (12): ARAP3 ATG13 CASR DENND2B LNPK MAPK12 NSUN3 RORA SELENOF TM9SF4 TSPAN4 TTF2
Column: media-6.csv--Unnamed_447

Genes (12): GPR137B GZF1 PRRT1 RORB SDHB SLC22A23 STAC SYAP1 TBC1D5 TM9SF4 TPST1 TPST2
Column: media-6.csv--Unnamed_448

Genes (12): BCORL1 CASR CDA FXR1 MANBAL PARD6B RORC STAT1 TBC1D5 TRAPPC10 WIPF3 ZRANB2
Column: media-6.csv--Unnamed_449

Genes (11): ILKAP MTMR14 NAPB PIEZO1 ROS1 SATB1 SFXN1 STAT3 TMPRSS2 TPST1 ZGPAT
Column: media-6.csv--Unnamed_450

Genes (11): CLEC3B HSPB9 KLF11 NPL PARD6B RNF144A RP9 SBF1 SGCA SLC17A9 STAT4
Column: media-6.csv--Unnamed_451

Genes (12): BFSP1 CDK2AP1 ELMO2 INF2 KIRREL3 MATR3 RPA3 SFXN5 SNX17 STAT5B TNNC2 ZGPAT
Column: media-6.csv--Unnamed_452

Genes (11): ACTN4 ATXN1 BCR FNDC1 GALNT11 KIAA0586 KLF11 SNRNP40 SNX17 SUDS3 TNFAIP1
Column: media-6.csv--Unnamed_453

Genes (11): ATXN2 CHTF18 KIAA0586 KIRREL3 MTSS1 ORMDL1 RPL8 SGCB TNFAIP2 TUBB1 ZNF469
Column: media-6.csv--Unnamed_454

Genes (11): ACTR6 ATXN7 MED21 MTSS1 NTNG2 PTDSS1 RPL22 TNFRSF1A TNN TNRC18 WNT5B
Column: media-6.csv--Unnamed_455

Genes (11): AFAP1L2 CIDEC DGAT2 MRPS25 PTDSS1 RPL23A SCD SERTAD2 SYTL3 TNFRSF1B ZBP1
Column: media-6.csv--Unnamed_456

Genes (11): CKAP5 CLEC11A COLEC12 DNAI2 EBPL IL38 MRPL23 MRPS14 SERTAD2 TJP2 TNNC1
Column: media-6.csv--Unnamed_457

Genes (11): CALR CKAP5 DGAT2 FADS2 GLYR1 MCUR1 PHYHIP RPL24 SCN4B SGK1 TNNI2
Column: media-6.csv--Unnamed_458

Genes (11): ABCC12 DPF3 GLIS2 GLYR1 MAML1 MRPL19 NECAB3 RPL35A SCG5 SCN8A TNNT2
Column: media-6.csv--Unnamed_459

Genes (11): ANP32A CD86 DAZAP2 FKBPL GLIS2 RPLP2 SCN9A SGSH TATDN2 TNNT3 USP32
Column: media-6.csv--Unnamed_460

Genes (11): CYP7B1 DMRTC2 MRPL19 NPRL3 RPS3 SACK1G SCN10A SCRN1 TNR TRIM55 USP32
Column: media-6.csv--Unnamed_461

Genes (11): CLSPN DAZAP2 GAN IP6K1 KDM2B SCNN1A SGTA TNS1 TP53INP1 TRIM55 ZNF704
Column: media-6.csv--Unnamed_462

Genes (10): CAMK4 CDYL RNF40 RPS6KA1 SCNN1B SCRN1 SEC14L1 SH3BGR SLC9A7 TNXB
Column: media-6.csv--Unnamed_463

Genes (12): ABCG2 CPEB1 CTIF FKBP6 IP6K1 KDM2B RPS6KA2 SCNN1D SLC7A5 STAU1 TOP1 TP53AIP1
Column: media-6.csv--Unnamed_464

Genes (12): CCNI2 DELE1 HINT2 KIF13A PTDSS2 RNF40 RPS6KA3 SCP2 SLC9A7 STIM1 TNFRSF8 TOP2B
Column: media-6.csv--Unnamed_465

Genes (12): BDH1 CAMK2A DELE1 FKBP6 MCEE MED26 NEK4 PRDM16 SCTR SFI1 SH3BP2 TP53
Column: media-6.csv--Unnamed_466

Genes (12): ACCS ARRDC5 HM13 KEAP1 LOXL3 MED27 PRDM15 RRAD SFI1 SRL STK3 TP53BP1
Column: media-6.csv--Unnamed_467

Genes (12): ANO3 BICD1 CREB3L3 CUL7 GIT2 MCEE MOB2 QKI RRBP1 SH3GL1 STK4 TP53BP2
Column: media-6.csv--Unnamed_468

Genes (12): ARHGEF17 C1S CAT CCL16 CDKL5 GDPD5 ITM2B KEAP1 LOXL3 RREB1 SH3GL2 TRAPPC2
Column: media-6.csv--Unnamed_469

Genes (12): ABHD1 AIM2 BLK CCL17 CUL7 DNAJC6 FBXO38 RRM2 SH3GL3 SORBS2 STK10 TP73
Column: media-6.csv--Unnamed_470

Genes (12): ALDH8A1 BID COX4I2 CREB3L3 DNAJC6 EIF2AK3 MYO1G RTKN STK11 TDRD3 TPD52 TRIM14
Column: media-6.csv--Unnamed_471

Genes (12): AKAP7 CAT CLIP1 CX3CL1 GPR135 GPT2 JAKMIP2 SELL STRN TPD52L2 TRIM14 VOPP1
Column: media-6.csv--Unnamed_472

Genes (12): INTS14 JAKMIP2 MELK PERP PLEKHA8 RTN1 SDC1 SEBOX SH3BP5 SORBS2 STX1A TPM1
Column: media-6.csv--Unnamed_473

Genes (12): C2 GIGYF1 LNX1 MELK NPAS3 PCYT1B RXRA SDC2 STX3 TRIM11 UNC119B ZEB2
Column: media-6.csv--Unnamed_474

Genes (12): CDH23 CHST3 CSRNP2 POFUT3 PRRC2B RXRB SDC4 STXBP1 TESPA1 TPM3 VPS16 ZEB2
Column: media-6.csv--Unnamed_475

Genes (12): B3GNT9 CD34 LHPP PLEKHM1 RYK SDCBP SHB SULT1A1 TESPA1 TPM4 TXNDC5 UNC119B
Column: media-6.csv--Unnamed_476

Genes (11): AKAP6 CDC42BPA CLPB CXCL12 ELMO1 RBKS RYR1 SHC1 SULT2B1 TPO ZBTB24
Column: media-6.csv--Unnamed_477

Genes (11): ABHD4 ATG5 CRACR2A EBF2 GAB2 PBLD PDRG1 PLEKHM1 RYR2 SUOX TPP2
Column: media-6.csv--Unnamed_478

Genes (10): BST1 C2CD5 C3 COL21A1 GOLPH3 KMT5C PKNOX2 ROCK2 RYR3 SPINK8
Column: media-6.csv--Unnamed_479

Genes (11): ABCC8 BDNF CAMK2B FARP2 GAL3ST2 MAPK8IP1 NR2C2 RNF123 RUSC2 SLC71A1 TUBA1C
Column: media-6.csv--Unnamed_480

Genes (11): CDADC1 CSRNP1 FARP2 HSP90B1 KIAA0319 POPDC2 PYROXD2 SORT1 STX8 SURF4 THADA
Column: media-6.csv--Unnamed_481

Genes (11): CHST10 KIAA0319 OFD1 PPP1R26 S100A3 SAMSN1 SURF6 TRAF2 TRIM8 UBE2O URAD
Column: media-6.csv--Unnamed_482

Genes (11): BST2 LRIG2 LYPD8 MED24 PGS1 PIEZO2 PLCD4 S100A9 SMOC2 TRAF3 URM1
Column: media-6.csv--Unnamed_483

Genes (10): EPB41L4A FBXW4 MAGI2 RTN4IP1 S100B SCARB1 SH2D4A SNX27 SVIL TRAF5
Column: media-6.csv--Unnamed_484

Genes (10): ACTG2 GORASP1 LMNB2 NSUN3 PARVG PSMF1 S100P SACK1D TOMM70 TRIM66
Column: media-6.csv--Unnamed_485

Genes (12): ABHD14B ADTRP BLM CFB KIF23 SDHB SETDB1 SYN1 TMEM163 TMPRSS3 TOMM70 TRHR
Column: media-6.csv--Unnamed_486

Genes (12): ABHD14B CAB39L CCT3 LRBA LRRC4 MANBAL NUCKS1 SAFB SETDB1 SYN2 TBX4 ZNF496
Column: media-6.csv--Unnamed_487

Genes (12): AREL1 GALR3 ITM2C LRBA NAPB SAG SLC4A7 SYT1 TRIO UNKL VSIR ZNF496
Column: media-6.csv--Unnamed_488

Genes (10): BTD C4BPA MAPK12 SEC24D SHOX2 SLC17A9 SLC39A8 SLC4A8 TSPAN14 ZNF503
Column: media-6.csv--Unnamed_489

Genes (12): CDT1 ELMO2 FCHSD2 FN3K KLHL22 LRCH3 MFSD1 SCARB2 SLC22A23 TACC1 TLK1 TRPC3
Column: media-6.csv--Unnamed_490

Genes (12): BCORL1 CDC5L DIAPH3 GALNT11 KLHL22 MAGED1 NOD2 PLPPR2 TACR1 TMEM25 TRPM2 URB1
Column: media-6.csv--Unnamed_491

Genes (12): CHTF18 KLF9 PTPN5 RPH3AL SATB1 SMURF2 TBC1D4 TINAGL1 TMEM25 TRPS1 TSC22D4 ZC3H11A
Column: media-6.csv--Unnamed_492

Genes (11): ADAMTS4 CBR4 CCDC136 OSBPL2 PTPN5 SBF1 TADA2A TNN TOX4 TSSK3 XYLT1
Column: media-6.csv--Unnamed_493

Genes (12): AGBL4 AKAP1 BFSP1 CBR4 CD37 CDC5L CIDEC IFIH1 RHOBTB1 SMYD3 TAF2 TSN
Column: media-6.csv--Unnamed_494

Genes (12): ADAMTS1 AGBL4 ATPAF1 ATXN1 MRPS14 SELENOP TAF4 TSC1 VMP1 ZBED4 ZBTB39 ZBTB45
Column: media-6.csv--Unnamed_495

Genes (12): ATXN2 FXR2 ISCA1 MCUR1 MFSD2A MTARC1 ORAI1 OSBPL2 RBSN TAF4B TELO2 TSC2
Column: media-6.csv--Unnamed_496

Genes (12): ATXN7 C4BPB CAMK2D NECAB3 PARP12 PDF RHOBTB1 RPUSD4 SPTLC2 TAF6 TECPR2 ZBTB45
Column: media-6.csv--Unnamed_497

Genes (12): AIFM2 DOCK8 FKBPL GAREM1 GDF15 KIF9 KLF5 RPUSD4 SCD SV2B TSNAX ZBED4
Column: media-6.csv--Unnamed_498

Genes (12): AIFM2 CDC6 CLEC11A CREB3L2 DMRTC2 EIPR1 PPP1R14C TAL1 TBPL1 TELO2 TMEM91 ZSCAN10
Column: media-6.csv--Unnamed_499

Genes (12): ADO CD38 CDC6 CLSPN ELL ERAP2 IPPK POMGNT2 SCN4B SV2A TALDO1 TST
Column: media-6.csv--Unnamed_500

Genes (12): MEAF6 MIGA2 NECAB1 NPEPPS SCN8A SEC14L1 SRGAP3 SV2A TAP2 TRIM7 TTC1 ZSCAN10
Column: media-6.csv--Unnamed_501

Genes (11): CARD9 DNAJC7 FYRD1 ILRUN NUAK2 POMGNT2 RBM19 SCAMP1 SCN9A TAPBP TP53AIP1
Column: media-6.csv--Unnamed_502

Genes (12): ECSCR KIF13A LINGO1 RABGAP1L RNF170 SCN10A SGSM2 SIAH2 TARBP1 TECR TMTC4 TTC3
Column: media-6.csv--Unnamed_503

Genes (12): MICAL1 MIGA2 NFATC2IP P3H1 PRDM16 RABGAP1L SCNN1A SLCO5A1 TARS1 TMCC2 TMEM59 TTF1
Column: media-6.csv--Unnamed_504

Genes (12): ARNT2 CAMK2G CEP89 CERK CNTN2 ENTPD1 FYRD1 PRDM15 SCNN1B SETMAR TMCC2 TUB
Column: media-6.csv--Unnamed_505

Genes (12): ANO3 ARHGAP44 BAG3 BLMH CRTC3 FAM20B RNF208 SBF2 SCNN1D TAFAZZIN TMTC4 ZNF341
Column: media-6.csv--Unnamed_506

Genes (12): AOPEP ARNT2 CEP89 GINS3 IRF2BPL MUC5B NCAPD2 PTGES RNF146 SCP2 TBCC TRAPPC2
Column: media-6.csv--Unnamed_507

Genes (12): BLK D2HGDH EI24 EPS8L2 FAM20B MMS19 RNF10 SCTR ST6GALNAC5 TBCD TMEM87B ZNF341
Column: media-6.csv--Unnamed_508

Genes (11): DNAJC1 DNLZ ENTPD2 IQSEC1 LMF1 MAP4K3 MYO1G NCAPD2 SLC35B4 SRL TBCE
Column: media-6.csv--Unnamed_509

Genes (12): ATOH8 ATP5MF BICD1 DDX31 RNF10 SELL SEMA4A SFXN3 SLC35B4 TBL1X TUFT1 ZBTB40
Column: media-6.csv--Unnamed_510

Genes (12): ATOH8 CCL16 IQSEC1 MRPL33 PERP RMND5A SFRP1 TBXA2R TULP1 UTP4 ZBTB5 ZNF611
Column: media-6.csv--Unnamed_511

Genes (11): CCL17 DEPTOR LPGAT1 MACROH2A1 MED25 NPAS3 RAB2B TBXAS1 TOR3A TULP3 UTP4
Column: media-6.csv--Unnamed_512

Genes (11): BID C6 CDH23 H6PD IQCH LRP11 MFN2 MLST8 RITA1 SHARPIN TCEA1
Column: media-6.csv--Unnamed_513

Genes (12): CDC25A CX3CL1 GTF2IRD1 HERPUD2 JOSD1 LHPP ST6GAL1 TCEA2 TNFSF4 VCF1 ZFYVE19 ZNF239
Column: media-6.csv--Unnamed_514

Genes (11): ATL2 CDC25A ENTPD5 FAHD1 FIBCD1 HELZ NMNAT1 RBKS SDC1 TXK ZNRF1
Column: media-6.csv--Unnamed_515

Genes (11): HELZ HSH2D NR1D1 P2RY12 PBLD PDLIM2 PUM3 QTRT1 RAB2B SDC2 TXN
Column: media-6.csv--Unnamed_516

Genes (11): ABCG5 CYP3A43 DCLRE1A GOLPH3 NCOA3 PUM3 RITA1 SDC4 SPAG6 TIGD5 TXNRD1
Column: media-6.csv--Unnamed_517

Genes (11): ABCG8 BABAM2 CDC25B CHAF1B GAL3ST2 MSMP SDCBP ST3GAL1 TNS4 TYK2 ZFYVE19
Column: media-6.csv--Unnamed_518

Genes (12): CANX CDC42BPB CGNL1 CXCL12 DLEC1 ELOC POPDC2 SFRP5 ST3GAL2 TYMS WDR1 ZNRF1
Column: media-6.csv--Unnamed_519

Genes (11): ABHD4 AMMECR1 CLTCL1 HSH2D KLC2 RELT SAMSN1 SOX13 TENT4B UMAD1 XYLB
Column: media-6.csv--Unnamed_520

Genes (11): ARHGEF28 CAPG FBXL17 HS3ST4 MORN2 OXSR1 PKNOX2 PPFIBP2 PREPL SMOC2 SYTL1
Column: media-6.csv--Unnamed_521

Genes (11): CREB5 EPB41L4A ESS2 HS3ST3B1 RAB17 RNF123 ST3GAL4 TNS4 TYRP1 UBASH3B WDR1
Column: media-6.csv--Unnamed_522

Genes (12): AJUBA AMMECR1 C8A CGNL1 CPSF4L HS3ST3A1 MAD2L1BP MARCHF7 PARVG SYN3 TCF4 THADA
Column: media-6.csv--Unnamed_523

Genes (12): BLM HNF1A HS3ST4 MVP PRDX6 PUDP RELT RFX8 RHBDF1 SPATA20 TOX2 UBE2O
Column: media-6.csv--Unnamed_524

Genes (12): CAPN1 FRMD5 HNF1B HS3ST3B1 LRRC4 PIEZO2 SLC13A3 SLC23A1 SYTL1 UBA7 WTAP ZSCAN31
Column: media-6.csv--Unnamed_525

Genes (12): AIDA CD44 HS3ST3A1 RANBP3 SH2D4A SRSF4 TCF3 THRAP3 UBASH3B UBE2D2 USP9X VSIR
Column: media-6.csv--Unnamed_526

Genes (11): ARHGAP19 CAPN2 CXCR5 MED12 MVP NSUN3 PPFIBP1 RAB36 SLC39A8 UBE2E1 USP46
Column: media-6.csv--Unnamed_527

Genes (11): CAPN3 CD47 FBXL20 FN3K NIBAN2 NR1I3 RBM17 SDHB SLC23A2 SMIM5 UBE2E2
Column: media-6.csv--Unnamed_528

Genes (11): AJUBA MANBAL NCOR1 NOC3L NOD2 NR1H4 PIGY SLC23A1 UBE2G1 UBL4A VWA1
Column: media-6.csv--Unnamed_529

Genes (11): C1orf94 NAPB NCOR2 NR1I3 NUP153 PHYKPL RFX7 RNF25 TINAGL1 TKTL1 UBE2G2
Column: media-6.csv--Unnamed_530

Genes (11): CAPS DISP1 MTRF1 NR1D2 NUP153 SLC17A9 SLC35D4 ST3GAL3 TMEM72 UBE2H XYLT1
Column: media-6.csv--Unnamed_531

Genes (11): ARID1A COP1 ELMO2 FRMD5 IFIH1 NR1D2 PKP4 RBX1 ST8SIA1 TRAF4 UBE2I
Column: media-6.csv--Unnamed_532

Genes (10): ABCG1 CDC42 DYSF ENC1 GALNT11 LMBR1 PAPOLG RANBP3 RBX1 UBE2L3
Column: media-6.csv--Unnamed_533

Genes (12): BMP1 CDC42 CELSR1 CHTF18 DOP1B KCNAB2 SACK1A SELENOP TCF7L2 TRRAP UBE2V1 XPO4
Column: media-6.csv--Unnamed_534

Genes (12): ACOX2 ARHGAP19 DOP1B IKBKG PMEL RBSN REC8 RGS6 SFSWAP TNN UBE2V2 ZEB1
Column: media-6.csv--Unnamed_535

Genes (11): CAST CD53 CIDEC DMTF1 GAS7 GCFC2 LPIN3 NFKBIZ PDF RBM17 UBE3A
Column: media-6.csv--Unnamed_536

Genes (11): ACOX3 ARHGAP9 CASD1 CDH1 DGKZ KIF9 MRPS14 NUP155 PIGY SUMO1 TCF12
Column: media-6.csv--Unnamed_537

Genes (10): AXIN1 DGKE HS1BP3 MCUR1 PPFIA1 RASAL3 TCF20 TESMIN TMEM91 UBP1
Column: media-6.csv--Unnamed_538

Genes (10): AXIN2 DGKD ERAP2 FEZ1 HIF3A MLX NECAB3 PHYKPL TTC23 UCHL3
Column: media-6.csv--Unnamed_539

Genes (10): BRAP CST7 FKBPL MRPL14 NECAB1 NXN SLC43A1 TCOF1 UCN ZNF592
Column: media-6.csv--Unnamed_540

Genes (10): CARD9 CDC45 COL27A1 DMRTC2 IKBKE RNF224 SIPA1 SLC35D4 TCP1 UGCG
Column: media-6.csv--Unnamed_541

Genes (9): CAPZB CLSPN ECSCR FBF1 MICAL2 PKP4 SIL1 TDG UGP2
Column: media-6.csv--Unnamed_542

Genes (10): FNIP1 FZD6 IKZF4 NT5DC2 P3H1 PAQR8 REPS1 SEC14L1 TEAD1 UMOD
Column: media-6.csv--Unnamed_543

Genes (10): ABCC11 CHST8 FZD9 MRPS9 PPM1F SETMAR SMIM3 TEAD3 TP53AIP1 UCK2
Column: media-6.csv--Unnamed_544

Genes (10): BLMH CD58 CHST1 GFI1B KIF13A MMP25 MRPS6 PIK3R3 TEC VPS51
Column: media-6.csv--Unnamed_545

Genes (10): CARS1 CBX4 CNTNAP1 IRF2BPL MRPS5 PRDM16 SFTPB SKIC3 TECTA UQCRB
Column: media-6.csv--Unnamed_546

Genes (10): ENC1 HS2ST1 MMS19 PRDM15 RNF222 SHANK3 SKI TCF7L1 TEF UQCRFS1
Column: media-6.csv--Unnamed_547

Genes (10): ADPGK ANO3 DNAJC1 KCNAB2 MDC1 MYLK2 SKIL TEK UROD ZMAT3
Column: media-6.csv--Unnamed_548

Genes (10): GSG1 IKBKG IQCB1 MRPL34 SEMA4A STRIP1 TERF2 TRAPPC2 USF2 ZNF106
Column: media-6.csv--Unnamed_549

Genes (10): BCAS1 BLK CLRN1 DRC3 GAS7 MRPL32 PALS1 SFRP1 TERT ZNF516
Column: media-6.csv--Unnamed_550

Genes (10): CD59 CDCA3 DGKZ HHIP MICALL1 MYO1G SKP1 TESK1 TOR3A UTRN
Column: media-6.csv--Unnamed_551

Genes (10): BLVRA DGKD KATNAL2 KDM6A LPIN2 MLST8 PINK1 SELL SLX9 TFCP2
Column: media-6.csv--Unnamed_552

Genes (10): ARHGAP24 CST7 HERPUD2 MARF1 NR2F2 PERP RGS8 SFTPC SKP2 UVRAG
Column: media-6.csv--Unnamed_553

Genes (10): AGPS ATL2 CDH22 EPPK1 FBF1 IPO13 NPAS3 SLA TFDP1 VAV1
Column: media-6.csv--Unnamed_554

Genes (10): CASP2 CDH23 EAF1 GALNT17 PAQR8 PDLIM2 REEP1 SDC3 TFDP2 VAV2
Column: media-6.csv--Unnamed_555

Genes (10): ABCG5 ACD CHST1 DNAJC14 H3C6 LHPP SFTPD SLC25A44 TFE3 VBP1
Column: media-6.csv--Unnamed_556

Genes (10): ABCG8 ARAP3 CBX4 ODAD4 PPFIA3 RAPH1 RBKS TFF1 TTI1 VCL
Column: media-6.csv--Unnamed_557

Genes (10): FAM110A FAM53B GZF1 PBLD SFRP5 SHISAL1 SLC1A2 STON2 TFF2 VDAC1
Column: media-6.csv--Unnamed_558

Genes (10): AIF1L CDK15 DEPDC5 GOLPH3 HELZ2 IQANK1 SHANK3 TFR2 VDAC2 WIPF3
Column: media-6.csv--Unnamed_559

Genes (10): GAL3ST2 ITPRIP KDM4A NBEAL1 RILP TENT4B TFRC TMEM267 VDR ZCCHC3
Column: media-6.csv--Unnamed_560

Genes (10): ARHGEF28 CNOT12 COG3 MTMR14 MYLK2 N4BP1 POPDC2 SLC1A3 TG VEGFA
Column: media-6.csv--Unnamed_561

Genes (10): CIPC CLINT1 RAB17 SAMSN1 SGCA SLC4A3 STRIP1 TGFA UCK1 VEGFB
Column: media-6.csv--Unnamed_562

Genes (10): CPSF4L DIXDC1 EZR MICALL1 MRPL44 SMOC2 SUSD1 TGFB1 TMUB1 VGLL4
Column: media-6.csv--Unnamed_563

Genes (10): EPB41L4A GREB1 INF2 RASSF5 RHBDF1 SLX9 TANC1 TGFB1I1 TMEM135 VIPR2
Column: media-6.csv--Unnamed_564

Genes (10): BCL2L12 BMP3 FHDC1 NUP93 PARVG RGS8 SUDS3 TGFB2 VRK1 ZSCAN31
Column: media-6.csv--Unnamed_565

Genes (10): AGPS BLM RTP3 SGCB SRSF4 SSH2 TGFB3 UBE3C UPF3A VTN
Column: media-6.csv--Unnamed_566

Genes (10): ACTR6 CCM2 CXCR5 EAF1 GFM1 LRRC4 MYRF PRORP SLC1A7 TGFBI
Column: media-6.csv--Unnamed_567

Genes (10): EDEM1 INTS3 MAPKAPK5 MRPS25 NKD1 SMIM5 TGFBR1 VSIR VWF ZMIZ2
Column: media-6.csv--Unnamed_568

Genes (10): C11orf97 DNAI2 H4C3 PPFIA3 SCRT2 SLC2A1 SLC39A8 TGM4 TRAM2 WAS
Column: media-6.csv--Unnamed_569

Genes (10): BHLHE40 EIF4H FN3K PUM1 SELENOO SGK1 SLC2A5 SMIM15 STON2 TGFBR2
Column: media-6.csv--Unnamed_570

Genes (10): CCDC3 CLIP2 HELZ2 NOC3L NOD2 PIAS1 PPP6R2 SCG5 SLC3A1 TGFBR3
Column: media-6.csv--Unnamed_571

Genes (10): BMP4 CDC14B CORO2A DYNLRB2 ITPRIP RNF25 SGSH ST18 TGIF1 TINAGL1
Column: media-6.csv--Unnamed_572

Genes (10): CDC14A CNOT12 DYNLRB1 SACK1G SLC4A1 TGM1 TMEM72 ULK2 WFS1 XYLT1
Column: media-6.csv--Unnamed_573

Genes (10): CIPC COP1 HERPUD1 IFIH1 NSD2 SGTA SLC4A2 TCAP TGM2 TLN2
Column: media-6.csv--Unnamed_574

Genes (9): DAGLA DIXDC1 LMBR1 NADK PRPF18 RPS6KL1 SH3BGR THBS3 USP6NL
Column: media-6.csv--Unnamed_575

Genes (10): CPEB1 FAM131B SELENOP TANC1 THOC5 TRAPPC9 TSPO WNT2 XPO4 ZSWIM4
Column: media-6.csv--Unnamed_576

Genes (10): AQR CLRN2 FHDC1 RBSN SFSWAP SH3BGRL2 SMTN THRA WNT3 YARS1
Column: media-6.csv--Unnamed_577

Genes (10): CCNI2 CPLANE1 JAM3 NFKBIZ NOS1AP PDF PDXK SSH2 THRB WNT5A
Column: media-6.csv--Unnamed_578

Genes (10): ARHGAP9 CAV1 FCN3 FERMT3 KIF9 SH3BP2 SLC5A3 TIA1 TMEM63A WNT7A
Column: media-6.csv--Unnamed_579

Genes (10): ARRDC5 CASK GFM1 NRIP2 TIAM1 TMEM253 TMEM91 WNK4 WNT10B ZNF646
Column: media-6.csv--Unnamed_580

Genes (10): CRISPLD2 DNAJC5B ERAP2 HS1BP3 RAB11FIP3 SH3GL1 STK16 TIE1 WNK2 WNT11
Column: media-6.csv--Unnamed_581

Genes (10): CASTOR1 DOCK4 HIF3A MAPKAPK5 NECAB1 SCARF1 SH3GL2 TIMP2 WNT2B YPEL3
Column: media-6.csv--Unnamed_582

Genes (10): BHLHE40 CARD9 CAV2 HDAC9 HYAL3 NXN SH3GL3 SKOR2 TIMP3 WNT9A
Column: media-6.csv--Unnamed_583

Genes (10): ALDH8A1 ECSCR GET1 PIAS1 RIOK1 RUNX2 SLC35G6 TIMP4 USP34 ZBTB8A
Column: media-6.csv--Unnamed_584

Genes (10): CDC14B GPR135 P3H1 SETD1A SIL1 SLC25A12 SLC25A18 SLC6A4 TJP1 WRN
Column: media-6.csv--Unnamed_585

Genes (10): ATG10 CDC14A IKZF4 LAPTM4A RUVBL1 SEBOX SETMAR SLC6A6 TK1 WT1
Column: media-6.csv--Unnamed_586

Genes (9): BLMH CHST8 GIGYF1 ITCH KLF7 TCAP TK2 XBP1 ZNF536
Column: media-6.csv--Unnamed_587

Paper: PMC9901011 (part 3 of 9)
